Paper: PMC5710895
Source: Rummagene, which extracts columns of genes from supplementary tables. Genes are given as human symbols even where the study used another organism, and not in the table's order.

Column: oncotarget-08-90925-s002.xlsx-工作表1-Unnamed_0
Caption: DMSO or 10 μM DT, 1539 up-regulated genes and 810 down-regulated genes were discovered (**Supplementary Table 1**)
Genes (1743): AADAC, ABAT, ABCA1, ABCA7, ABHD4, ABHD5, ABI2, ABL2, ABLIM3, ABTB2, ACACB, ACOT9, ACR, ACSL3, ACTA1, ACTA2, ACTG2, ACVR1, ACVR2B, ADCY7, ADGRG6, ADM, ADNP, ADPRS, ADRB2, AEBP1, AEN, AGFG1, AGL, AGO2, AGO3, AGPS, AHSP, AK4, AK7, AKAP12, AKIRIN1, ALDH3B1, ALDOC, ALOX5, ALPK2, ALX4, AMHR2, AMPD3, ANAPC7, ANGEL2, ANGPTL4, ANK3, ANKRA2, ANKRD10, ANKRD30A, ANKRD33B, ANKRD37, ANLN, ANO5, ANP32E, ANTXR2, AOC3, AP1S2, APOE, APOL2, APOOL, ARC, ARF6, ARG2, ARHGAP11A, ARHGAP11B, ARHGAP18, ARHGAP22, ARHGAP26, ARHGAP27, ARHGAP5, ARHGEF2, ARHGEF9, ARID3A, ARID3B, ARID5A, ARIH1, ARL14, ARL3, ARL5B, ARL5C, ARL8B, ARL9, ARLN, ARMC8, ARPP19, ARRDC3, AS3MT, ASB1, ASB2, ASF1B, ASGR1, ASPM, ASPNAT, ASPRV1, ATAD2, ATF3, ATF7IP, ATL3, ATOH8, ATOSA, ATOSB, ATP2A2, ATP2B1, ATP6V0A4, ATP6V1B2, ATP7A, AURKA, AURKB, AVL9, B3GNT5, B4GALNT4, BACH1, BAG1, BAIAP2, BAIAP2L1, BAK1, BANK1, BANP, BARD1, BARX1, BATF2, BBC3, BCAR1, BCAR3, BCCIP, BCL11B, BCL2A1, BCL2L2, BDNF, BEGAIN, BEND7, BET1, BEX2, BFAR, BHLHE40, BIK, BIRC3, BLCAP, BLM, BLOC1S2, BMERB1, BMP4, BNIP2, BNIP3, BNIP3L, BRCA1, BRD4, BRF2, BRI3, BRPF1, BTBD10, BTG1, BTG2, BUB1, BUB1B, BZW1, C11orf68, C11orf86, C11orf96, C1QTNF6, C1RL, C1orf21, C1orf52, C21orf91, C2orf68, C2orf92, C3orf52, C4orf33, C4orf46, C5, C6orf141, C8G, CA9, CAB39, CACNA2D1, CAND2, CAPN15, CAPRIN1, CAPS2, CARD14, CASK, CATSPERG, CAVIN4, CBLL1, CBR4, CBX5, CCDC149, CCDC174, CCDC18, CCDC186, CCDC191, CCDC25, CCDC30, CCDC50, CCDC85A, CCDC88A, CCER2, CCL20, CCL3, CCN2, CCNA2, CCNB1, CCNB2, CCNF, CCNG1, CCNJ, CCNK, CCNL1, CCR7, CCT6B, CD164, CD24, CD302, CD55, CD82, CD83, CD99, CDC20, CDC25C, CDC37L1, CDC7, CDCA3, CDCA7, CDCA8, CDCP1, CDK1, CDK11A, CDK2, CDKN1A, CDKN1C, CDKN2C, CDKN3, CDO1, CDV3, CDYL2, CEACAM1, CEBPA, CELA2A, CELA2B, CEMIP, CENPA, CENPB, CENPE, CENPF, CENPI, CENPK, CENPO, CEP19, CEP295, CEP41, CEP44, CEP55, CEP68, CEP85L, CERS6, CETN3, CFAP45, CFAP70, CFAP96, CFL2, CFP, CHAF1B, CHD2, CHD7, CHEK2, CHIC2, CHM, CHMP4C, CHST2, CHST6, CIT, CITED2, CKAP2, CKAP2L, CKLF, CKM, CLASRP, CLDN2, CLEC18B, CLK1, CLP1, CLSPN, CNIH3, CNN1, CNRIP1, CNTLN, CNTNAP3, CNTRL, COG3, COL11A2, COL13A1, COL20A1, COL27A1, COL5A2, COL7A1, COPS2, CORO2B, CPEB2, CPLX2, CPLX3, CPS1, CPSF3, CRABP2, CREB5, CREBRF, CSF2, CSGALNACT2, CSNK1D, CSRNP1, CSRNP2, CST3, CSTF2T, CTNND1, CTPS2, CTRC, CTU1, CX3CR1, CXCL8, CXCR4, CXXC5, CYB5B, CYP1B1, CYP24A1, CYP27B1, CYP2B6, CYP2U1, CYRIA, CYTH4, DAAM1, DACT2, DARS2, DBNL, DBP, DBT, DCAF10, DCAKD, DCDC2, DCDC2C, DCP1A, DCTN5, DDI2, DDIT3, DDX10, DDX3Y, DDX46, DENND3, DENND4C, DEPDC1, DEPDC1B, DGAT1, DGKG, DGKZ, DHCR24, DHDH, DHFR2, DHRS9, DIAPH3, DIO2, DIPK2A, DIRAS3, DIXDC1, DLG3, DLGAP4, DLGAP5, DMBT1, DMBX1, DMRTA1, DNAAF10, DNAAF11, DNAAF19, DNAH12, DNAI2, DNAJB2, DNAJB6, DNAJB9, DNAJC25, DNAJC5, DNTTIP1, DOCK5, DOK3, DONSON, DOP1A, DOT1L, DPYSL4, DRAM1, DRAXIN, DRD4, DRICH1, DSCC1, DSN1, DTL, DUSP1, DUSP10, DUSP14, DUSP16, DUSP4, DUSP5, DUSP6, DUSP8, DYNLT3, DYRK2, DYRK3, DZIP3, E2F2, E2F7, E2F8, EAF1, ECE2, ECT2, EDA2R, EEF1AKMT3, EEF2K, EFCAB3, EFCAB7, EFEMP2, EFNB1, EFNB2, EGFR, EGLN1, EGLN3, EGR1, EGR2, EHD1, EIF1AX, EIF2AK3, EIF4A2, EIF5, ELAPOR1, ELK3, ELL, ELOA, ELOVL2, EMB, EME1, EML4, EMP1, EMP2, EMP3, ENO2, ENPP1, ENTREP1, EOMES, EPB41L4A, EPC1, EPC2, EPHA2, EPHX2, EPS15, ERAP2, ERCC6, ERN1, ERO1A, ERRFI1, ERVMER34-1, ESCO2, ESPL1, ETS1, ETS2, ETV1, EVA1C, EVPLL, EXO1, EXOC3L2, EYA2, F3, FA2H, FAHD1, FAM111B, FAM133A, FAM13A, FAM161A, FAM162A, FAM168B, FAM199X, FAM209A, FAM3C, FAM43A, FAM53C, FAM90A1, FAM91A1, FANCA, FANCD2, FANCI, FANCL, FAS, FBRSL1, FBXL14, FBXO10, FBXO28, FBXO32, FBXO36, FBXO43, FBXO44, FBXO5, FBXW10B, FBXW7, FEM1A, FEM1B, FEN1, FERMT2, FEZ1, FGA, FGF7, FGFR1OP2, FGFR3, FHIP2A, FHL2, FIGN, FILIP1, FKBP5, FLCN, FNDC11, FNDC3B, FNIP1, FNIP2, FOS, FOSB, FOSL1, FOXD1, FOXD3, FOXO3, FRMD5, FRMD6, FUT3, FYB1, FZD2, FZD3, G0S2, G6PD, GABARAPL1, GABBR2, GABPB2, GABRB3, GADD45A, GADD45B, GADD45G, GAGE2B, GAL, GALNT6, GAN, GAREM1, GASK1B, GATA6, GATD1, GBE1, GCGR, GCNA, GDAP2, GDF15, GEM, GEN1, GFPT2, GFRA2, GGCX, GINS1, GINS4, GJC2, GLB1L, GLI1, GLS, GLTP, GMFB, GNA12, GNAI1, GNAQ, GOLGA6C, GOLGA6L6, GOLGA7B, GOLGA8A, GOLM1, GPATCH2L, GPR146, GPR15LG, GPR87, GPRC5A, GPRIN2, GPSM2, GPX8, GRB10, GREB1, GREM1, GRIN2C, GRK6, GSDMD, GTF2B, GTF2H1, GTF2I, GTF2IRD2, GTF2IRD2B, GTF3C4, GTSE1, GYG2, H1-3, H1-5, H2AC11, H2AC12, H2AC13, H2AC14, H2AC15, H2AC16, H2AC17, H2AC20, H2AC4, H2AX, H3C10, H3C11, H3C15, H3C2, H3C4, H3C7, H4C13, H4C4, H4C8, HAMP, HAS3, HASPIN, HBEGF, HCAR3, HCFC2, HEATR5A, HECA, HELLS, HERPUD1, HES2, HEY1, HIC2, HIF1A, HIPK3, HIVEP2, HJURP, HK2, HLCS, HMCN2, HMGA2, HMGB2, HMGXB3, HMMR, HNRNPA1, HOMER3, HOXA7, HOXB8, HOXD10, HP, HP1BP3, HPD, HPDL, HPF1, HPGD, HPR, HRH1, HRK, HS2ST1, HSPA6, HTT, HUS1B, HYCC1, HYCC2, IBA57, ICAM4, ID4, IDS, IER2, IER5L, IFFO1, IFI16, IFIT1, IFITM10, IFT81, IFT88, IGDCC4, IGF2, IGFALS, IGFBP1, IGFBP3, IKZF5, IL11, IL17RA, IL1RAP, IL23A, IL4I1, IL4R, IL6R, ILDR2, IMPACT, INAFM2, INCENP, ING1, INHBA, INPP1, INPP4B, INPP5D, INSIG2, INSL4, INSYN2A, IPMK, IPO9, IQCN, IRAK2, IRF7, IRX2, IRX4, ISG15, ISG20, ITCH, ITGA10, ITGA5, ITGA7, ITPKC, ITPR1, ITPRID2, JCAD, JKAMP, JMJD1C, JMJD6, JMY, JOSD1, JUN, KANK2, KANK3, KATNB1, KAZALD1, KCNE5, KCNF1, KCNJ12, KCNJ14, KCNJ18, KCNJ8, KCTD11, KCTD12, KCTD21, KCTD5, KDF1, KDM2A, KDM2B, KDM3A, KDM4B, KDM4C, KDM6B, KDM7A, KDSR, KHDC4, KHDRBS3, KIAA1217, KIF11, KIF14, KIF15, KIF16B, KIF18A, KIF20A, KIF20B, KIF22, KIF23, KIF25, KIF2C, KIF4A, KIFC1, KLF11, KLF4, KLF6, KLF7, KLHDC10, KLHL11, KLHL18, KLHL21, KLHL27, KLHL28, KLHL31, KLHL36, KLRG1, KNL1, KNSTRN, KNTC1, KRABD5, KRCC1, KRT8, KRTAP13-1, KRTAP19-5, L3MBTL1, LACTB2, LAMB3, LAMC2, LAMP2, LAMTOR3, LANCL1, LARP6, LAT2, LATS2, LBH, LCE1B, LCOR, LCP1, LDHC, LGSN, LIAT1, LIF, LIMCH1, LMBR1, LMNB1, LMO2, LMTK2, LMTK3, LNX2, LOC100653133, LONRF1, LPAR1, LPAR6, LPIN1, LPXN, LRCH1, LRCOL1, LRFN4, LRPPRC, LRRC8C, LRRN3, LSMEM1, LSP1, LUZP1, LY6K, LY96, LYG1, LYPLAL1, MAD2L1, MADCAM1, MAFB, MAFF, MAFK, MAP1LC3B, MAP2K1, MAP2K3, MAP2K4, MAP2K6, MAP3K2, MAP7, MAPK1IP1L, MAPK6, MAPK8IP3, MAPRE1, MAPT, MARCHF3, MAST4, MAVS, MAX, MBOAT1, MBOAT2, MBOAT7, MBP, MCAM, MCL1, MCM10, MCM4, MCM6, MCM8, MCTP1, MDM2, MEAK7, MECP2, MED10, MED26, MEF2B, MEGF8, MEIOC, MELK, METRNL, METTL4, MEX3B, MEX3C, MFAP3, MFHAS1, MFSD2A, MFSD8, MIA, MIB1, MID1, MID2, MINDY2, MIS18BP1, MKI67, MKRN1, MLIP, MMP1, MMP10, MMP25, MMS22L, MND1, MORC3, MORC4, MOSPD1, MPHOSPH9, MPRIP, MRPL19, MSANTD3, MSANTD3-TMEFF1, MSH2, MSI2, MSX1, MT-ND1, MT-ND6, MT1A, MT1B, MT1E, MT1HL1, MT1X, MTERF2, MTFR2, MTR, MTUS1, MXD1, MXD3, MYC, MYEOV, MYH10, MYH3, MYH9, MYLIP, MYLK, MYNN, MYO15A, MYOZ3, MZF1, N4BP2L2, NAA30, NABP1, NACC2, NAIF1, NASP, NAV2, NAV3, NCAPD2, NCAPD3, NCAPG, NCAPG2, NCKAP5, NDC80, NDEL1, NDRG1, NDUFV3, NECTIN4, NEDD4L, NEDD9, NEFL, NEIL3, NEK2, NEK6, NEURL1B, NEURL3, NFATC2IP, NFE2, NFIB, NFIL3, NFKB1, NFKBIA, NFKBIB, NIBAN1, NIPAL4, NKX3-1, NLRP12, NLRP3, NMD3, NNMT, NOG, NPC1L1, NR0B1, NR1D1, NR4A3, NR5A2, NREP, NRP2, NSMCE3, NT5E, NTHL1, NTN1, NTRK3, NTSR1, NUCKS1, NUDT3, NUDT6, NUDT7, NUF2, NUFIP2, NUP58, NUP62CL, NUS1, NUSAP1, NUTM2F, NXN, NXPE3, OCEL1, ODC1, OGA, OIP5, OLIG1, ONECUT2, OOSP1, OPA1, OR2Z1, ORAI2, ORC1, OSBP2, OSBPL1A, OSBPL3, OSER1, OSGEPL1, OSM, OSMR, OTP, OTUD1, OVGP1, OXSR1, P2RY2, P4HA1, P4HA2, PABIR1, PAFAH1B1, PAGE2B, PAM, PANK3, PANX1, PAPPA, PAQR4, PARD6B, PARP6, PARPBP, PATL1, PBK, PBX1, PCDH1, PCDH9, PCM1, PCYOX1L, PDCD6IP, PDE10A, PDE2A, PDE6G, PDE7B, PDE8B, PDGFA, PDGFRL, PDK1, PDK2, PDK4, PDLIM5, PDRG1, PDS5B, PEA15, PELI1, PELI2, PELO, PFAS, PFKFB3, PFKFB4, PGF, PGK1, PHACTR2, PHC2, PHEX, PHF20L1, PHF21B, PHLDA2, PHLDA3, PICALM, PIF1, PIGA, PIGC, PIGX, PIM1, PIM3, PIMREG, PITPNC1, PITPNM3, PITX2, PIWIL4, PKD2L1, PLA2G12A, PLA2G4C, PLAC8L1, PLAG1, PLAUR, PLB1, PLCH1, PLCL2, PLCXD1, PLEK2, PLEKHA3, PLEKHB2, PLEKHG5, PLEKHH2, PLEKHM1, PLEKHO2, PLIN2, PLK1, PLK3, PLK4, PLOD2, PMAIP1, PMEPA1, PML, PMPCA, PNMA2, PNP, PODXL, POFUT4, POLA1, POLA2, POLD3, POLE2, POLH, POLQ, POLR3D, POPDC2, POU5F1, PPAN-P2RY11, PPARGC1B, PPFIA4, PPIF, PPIP5K1, PPM1D, PPP1R13L, PPP1R15A, PPP1R18, PPP1R2, PPP1R3B, PPP1R3F, PPP1R3G, PPP2CB, PPP2R2A, PPP2R5B, PPP4R2, PPP4R3A, PPP4R3B, PPTC7, PRC1, PRDM8, PRELID3A, PRICKLE2, PRKAA1, PRKAB1, PRKAG2, PRKAR1B, PRKDC, PRORP, PROS1, PROSER2, PRR11, PRRG1, PRSS16, PRSS3, PSCA, PSIP1, PSORS1C1, PSRC1, PTAR1, PTEN, PTHLH, PTMA, PTPN6, PTPRH, PTPRR, PTX3, PURB, PUS3, PXDC1, PXN, PYCR3, PYDC1, PYGM, R3HCC1L, RAB11FIP1, RAB11FIP5, RAB27A, RAB33A, RABGEF1, RABGGTB, RACGAP1, RAD51, RAD51AP1, RAD54B, RAD54L, RADIL, RALGDS, RAMAC, RAP2C, RASAL2, RASD1, RASEF, RASSF1, RASSF9, RAVER2, RBBP4, RBBP6, RBL1, RBM12, RBM14, RBM15, RBPJ, RCBTB2, RCCD1, RCL1, RDH10, RDM1, RECQL5, RELA, RELB, RELT, REM2, RERE, RFC5, RGCC, RGS14, RGS16, RGS17, RGS2, RGS20, RHCG, RHNO1, RHOB, RHOBTB1, RHOBTB2, RHOBTB3, RHOD, RHPN1, RIBC1, RIBC2, RIC1, RIMKLA, RIMKLB, RIMS3, RIN1, RIOK3, RIT1, RLBP1, RLF, RLIM, RLN2, RMI1, RMI2, RMND5A, RMP64, RND3, RNF103, RNF112, RNF113A, RNF114, RNF138, RNF149, RNF19B, RNF213, RNF217, RNF24, RNF38, RNF43, RNF7, RNFT2, RNMT, RORA, RP9, RPL28, RPRD1A, RPS24, RPS6KB1, RRAD, RRAGC, RRAGD, RRM2, RRP15, RSBN1, RSL1D1, RSRP1, RTKN, RTN4IP1, RTTN, RUBCN, RUMY1, RUMY4, RUNX1, RYBP, S100A2, SACK1D, SACK1E, SACK1G, SALL2, SAMD4A, SAMD8, SAMTOR, SAPCD1, SAPCD2, SAR1A, SAV1, SBSN, SCAF11, SCAMP1, SCEL, SCG5, SCN3B, SDC4, SDE2, SDIM1, SEC24A, SEC61G, SELPLG, SEMA3A, SEMA4B, SERINC1, SERPINB8, SERPINE1, SERTAD1, SESN1, SESN2, SFN, SGCA, SGCD, SGK1, SGMS2, SGO1, SGO2, SH2B3, SH3BGRL3, SH3GL3, SH3GLB1, SH3RF1, SHB, SHCBP1, SHMT1, SIAE, SIAH1, SIAH2, SIKE1, SKA1, SKA3, SKI, SKIL, SLA, SLAMF7, SLC12A2, SLC13A3, SLC16A6, SLC1A1, SLC22A3, SLC25A1, SLC25A33, SLC25A36, SLC25A37, SLC25A51, SLC26A2, SLC27A2, SLC2A1, SLC2A14, SLC2A3, SLC2A5, SLC2A8, SLC30A1, SLC38A10, SLC43A2, SLC46A3, SLC4A4, SLC6A13, SLC6A8, SLC7A11, SLC7A2, SLC9A8, SLCO3A1, SLCO4A1, SLF1, SLF2, SLFN11, SLITRK4, SLITRK5, SLITRK6, SLN, SMAD2, SMARCA1, SMARCA2, SMC1A, SMC2, SMC4, SMG9, SMIM17, SMIM31, SMIM5, SMOC1, SMURF1, SNAI1, SNAI2, SNIP1, SNRPE, SNX12, SNX18, SNX31, SOAT1, SOCS1, SORL1, SORT1, SOST, SOWAHC, SOX17, SOX2, SOX9, SP100, SP6, SPAG4, SPAG5, SPANXA1, SPANXB1, SPANXC, SPC24, SPC25, SPECC1, SPG7, SPIN4, SPINK1, SPIRE1, SPNS2, SPOCD1, SPOCK1, SPOCK2, SPRED1, SPRY1, SPRY2, SPRY4, SPSB1, SPSB2, SPTSSA, SRF, SRI, SRP19, SRR, SRSF6, SSH2, SSUH2, ST3GAL1, ST8SIA4, ST8SIA5, STAMBP, STAT1, STAU2, STBD1, STC1, STEAP1, STEAP1B, STEAP2, STEAP3, STIL, STIM2, STK40, STX3, STXBP5, SUCO, SUFU, SUGP2, SUOX, SUSD6, SYNE2, SYNE3, SYTL2, SYTL4, TAB3, TAC3, TACC3, TAF13, TAF15, TAF1A, TAF4B, TAF9B, TAMALIN, TAPT1, TARS2, TASOR, TBC1D1, TBC1D31, TBC1D3B, TBCC, TBCD, TBCEL, TBX2, TBX21, TCEANC2, TCP11L2, TEDC1, TEDC2, TENT4A, TENT5C, TERF2IP, TES, TESMIN, TFF1, TG, THADA, THSD4, THSD7A, TIA1, TIAM2, TICAM1, TICRR, TIGAR, TIPARP, TJAP1, TLCD5, TM4SF1, TM4SF19, TMBIM1, TMC7, TMEM106B, TMEM130, TMEM156, TMEM158, TMEM164, TMEM167B, TMEM17, TMEM170A, TMEM170B, TMEM187, TMEM225B, TMEM248, TMEM255B, TMEM38B, TMEM40, TMEM45A, TMEM50A, TMEM52, TMEM68, TMPO, TMT1A, TMT1B, TNFAIP3, TNFRSF10A, TNFRSF10B, TNFRSF10D, TNFRSF11A, TNFRSF12A, TNFRSF1A, TNFRSF25, TNFSF10, TNFSF9, TNIP1, TNIP2, TNS3, TNS4, TNXB, TOLLIP, TONSL, TOP2A, TOR3A, TOR4A, TP53INP1, TPBG, TPBGL, TPD52, TPD52L2, TPM3, TPMT, TPT1, TPX2, TRABD2A, TRAF6, TRAPPC10, TRAPPC2B, TRIAP1, TRIB1, TRIB3, TRIM11, TRIM13, TRIM14, TRIM34, TRIM36, TRIM39, TRIM45, TRIM6, TRIM66, TRIM8, TRIML2, TRIP13, TRIQK, TRMT61B, TRNAU1AP, TROAP, TRPV1, TSC1, TSC22D2, TSC22D3, TSPAN5, TTC28, TTC9B, TTF2, TTK, TUBA3C, TUBB, TUBB8, TUBD1, TUBG2, TUBGCP5, TUFT1, TUT7, TWIST2, TXNIP, TXNL4B, U2SURP, UBAP1, UBC, UBE2C, UBE2D3, UBE2H, UBE2O, UBE2S, UBE2T, UBFD1, UCP2, UFM1, UGCG, UHRF1, UNC5B, UPK1A, UPP1, USP12, USP13, USP31, USP36, USP47, USP53, USP9X, UTP25, UTS2, VAMP2, VAMP4, VAV3, VCAN, VCPIP1, VDR, VEGFA, VEGFC, VMA21, VPREB3, VPS26C, VPS37B, VPS37C, VSTM1, VWCE, WAC, WDHD1, WDR24, WDR35, WDR37, WDR45B, WDR47, WDR62, WFDC2, WHAMM, WNT6, WSB1, WWTR1, XDH, YAF2, YOD1, YPEL5, YRDC, YTHDC2, YWHAE, ZBED4, ZBTB1, ZBTB21, ZBTB39, ZBTB43, ZBTB6, ZBTB7B, ZC3HAV1, ZCCHC2, ZCCHC3, ZDHHC18, ZFAND2A, ZFP36L1, ZFY, ZFYVE1, ZFYVE16, ZGRF1, ZMAT4, ZMIZ2, ZMYM3, ZMYM5, ZNF10, ZNF121, ZNF134, ZNF16, ZNF160, ZNF174, ZNF202, ZNF207, ZNF211, ZNF23, ZNF25, ZNF251, ZNF26, ZNF264, ZNF275, ZNF285, ZNF292, ZNF30, ZNF316, ZNF317, ZNF329, ZNF337, ZNF34, ZNF346, ZNF354A, ZNF37A, ZNF383, ZNF395, ZNF397, ZNF416, ZNF419, ZNF420, ZNF425, ZNF432, ZNF461, ZNF470, ZNF507, ZNF514, ZNF550, ZNF567, ZNF571, ZNF596, ZNF618, ZNF622, ZNF623, ZNF641, ZNF654, ZNF70, ZNF703, ZNF71, ZNF77, ZNF787, ZNF805, ZNF84, ZNF865, ZNFX1, ZRANB2, ZRANB3, ZRSR2, ZSCAN10, ZSCAN25, ZSWIM3, ZSWIM4, ZXDC, ZYX
